Paper: PMC8710063
Gene lists read by software from the paper's tables and supplementary files (Rummagene). Names were converted to human gene symbols, whatever the organism studied; row order is not kept.

Column: peerj-09-12624-s002.xlsx-Sheet1-Unnamed_1
Caption: four datasets, including 38 up-regulated genes and 77 down-regulated genes (Figs. 2E, 2F and **Table S2**)  The information of 115 common differently expressed genes  Click here for additional data file
Genes (115): PPP1R14A, ANXA3, TMPRSS4, CCN5, SCG5, INMT, TOP2A, SCGB3A1, HSD17B6, AQP4, PPBP, KIF4A, LRRN3, S100A12, SPP1, CXCL13, PEBP4, JAM2, PGC, KIF20A, TMEM100, ANKRD29, CDKN3, GPX2, CYP4B1, IL6, CDCA5, FHL1, TGFBR3, AGER, ABCA3, KIF11, ADAMTS8, TTK, MFAP4, CDH5, ANLN, NOSTRIN, UBE2C, CDC20, AQP1, MCEMP1, CCNB1, CCNA2, MMP9, FABP4, GJB2, HMGB3, MELK, HMMR, ADH1B, CLDN18, CDCA3, FOSB, FCN1, ESAM, CEP55, AKR1B10, TPX2, PLA2G1B, LAMP3, SOX7, CAVIN2, LRRK2, TNNC1, CFD, WIF1, COL10A1, GDF10, MARCO, GPX3, ADRB2, CPB2, CRABP2, SCN4B, MT1M, IGSF10, CACNA2D2, MAMDC2, PBK, RAMP3, SLIT2, ACADL, FBLN5, UBE2T, SFTPC, FMO2, FOXF1, MMP1, SUSD2, STX11, SCGB3A2, AOC3, UPK3B, FCN3, CLIC5, SCGB1A1, NEK2, ZBTB16, FOXM1, CAV1, PCOLCE2, KIF2C, NMU, SFTPD, TCF21, CA4, EMCN, VIPR1, MMP12, FAM107A, PRC1, KIF15, LPL, ZBED2
